Paper: PMC8088965
Source: Rummagene, which extracts columns of genes from supplementary tables. Genes are given as human symbols even where the study used another organism, and not in the table's order.

Column: TCA-12-1449.nxml--Gene
Caption: from the LC and epithelial cells of honeycomb lung formalin‐fixed paraffin‐embedded (FFPE) tissue (Figure **2**)  Genetic mutation analysis in IPF and associated lung cancerKDREPHA5APCPKHD1RB1CREBBPERBB2KEAP1
Genes (8): CREBBP EPHA5 ERBB2 KDR RB1 PKHD1 APC KEAP1
